Paper: PMC10292898
Source: Rummagene, which extracts columns of genes from supplementary tables. Genes are given as human symbols even where the study used another organism, and not in the table's order.

Column: aging-15-204789-s002.xlsx-Sheet1-Unnamed_3
Caption: but only a few AAK compounds had a larger number of targets (Figure 1E) (**Supplementary Table 2**)
Genes (585): ABCB1 ABCC1 ABCC4 ABCG2 ACAA1 ACACB ACAD9 ACADM ACBD4 ACBD5 ACE ACER1 ACER2 ACER3 ACHE ACOT1 ACOT2 ACOT4 ACOT7 ACP1 ADAM10 ADAM17 ADIPOQ ADK ADORA1 ADORA2A ADORA2B ADORA3 ADRA1D ADRA2A ADRA2B ADRA2C ADRB1 ADRB2 ADRB3 ADSL AGRN AHCY AHR AKR1B1 AKR1B10 AKR1C1 AKR1C4 AKT1 AKT3 ALB ALDH1L1 ALDH3A1 ALDH3A2 ALK ALOX5AP ALPL AMT ANGPT2 AOC2 AOX1 APOA1 APOA2 APOA4 APOB APOC3 APOE AR ARSD ARSF ARSG ARSK ATM AVPR1A AXL BAAT BACE1 BCHE BCL2 BDKRB2 BDNF BGLAP BHMT BIRC3 BPNT1 BRAF BRD4 BRD9 BRPF1 CA1 CA12 CA2 CA5B CA7 CA9 CALCRL CAPN1 CARM1 CASP1 CASP3 CASP7 CASP8 CASP9 CAT CBL CBR4 CBS CCKAR CCKBR CCL11 CCL2 CCND1 CCNT1 CCR2 CCR3 CCR4 CCR5 CCR9 CD38 CDC50A CDC50B CDC7 CDH11 CDK1 CDK2 CDK4 CER1 CERS1 CFTR CHIA CHIT1 CHRM2 CHRM3 CHRM5 CHRNA3 CHRNB1 CHRNB4 CHUK CLEC10A CLEC2B CLEC3A CNR1 COL4A6 COMP COMT COPB1 CREBBP CRP CSNK2A1 CSNK2A2 CTNNB1 CTSB CTSK CTSS CXCL1 CXCL2 CXCL3 CXCR1 CXCR2 CXCR4 CYCS CYP19A1 CYP1A1 CYP1A2 CYP1B1 CYP26A1 CYP2A13 CYP2A6 CYP2A7 CYP2C19 CYP2C9 CYP2W1 CYP3A4 CYSLTR1 CYSLTR2 DDC DECR1 DEGS1 DHDH DHFR DHODH DMGDH DNMT1 DPP4 DPP8 DPP9 DPYD DRD1 DRD2 DRD3 DRD4 DRD5 EDNRA EED EGF EGFR EHHADH EIF2AK3 ELANE ELAVL1 ELOVL6 EPX ERBB2 ERVFRD-1 ERVW-1 ESR1 ESR2 F10 F11 F2 F7 F9 FA2H FAAH FABP3 FABP4 FABP7 FAS FBP1 FDPS FFAR1 FFAR2 FGFR1 FMO1 FMO2 FMO3 FMO4 FMO5 FNTA FOLH1 FOLR1 FOLR2 FOLR3 FOXO1 FOXP3 FOXRED2 FPGS FRA10AC1 FTCD G6PD GABRR2 GAD1 GART GATA3 GBA1 GBA3 GCG GGH GLUD1 GLUD2 GMNN GOLGB1 GPC1 GPC2 GPC3 GPC4 GPC5 GPC6 GRIN1 GRIN2A GRM2 GRM4 GSAP GSK3B GSR GSTP1 GSTT1 HADHA HBA2 HBB HCRTR1 HDAC1 HDAC10 HDAC3 HDAC6 HERPUD1 HES5 HGF HIF1A HMBS HMGCR HPGD HRH1 HRH2 HSD17B2 HSD17B3 HSP90AA1 HSPG2 HTR1B HTR1D HTR2A HTR3A HTR6 ICMT IDH1 IDO1 IGFBP3 IKBKB IL17A IL6 IMPDH1 IMPDH2 INS INS-IGF2 INSIG1 ITGA4 ITGB5 ITK JUN KDM1B KDM5A KDM5C KL KLB KLHL27 KLK3 KLK9 KLKB1 KMO LCK LCN2 LCT LCTL LDLR LGMN LHFPL5 LPO LRAT LRP1 LRP2 LRP8 LRTOMT LTA4H MAOA MAOB MAP2 MAPK1 MAPK11 MAPK14 MAPK3 MC3R MC4R MC5R MCEE MCL1 MDM2 MED15 METAP2 MFAP3L MGLL MITF MKNK1 MMD MME MMP1 MMP10 MMP13 MMP2 MMP27 MMP3 MMP8 MMP9 MOXD1 MPL MPO MRPS7 MT-CYB MTHFD1 MTHFD1L MTHFR MTHFS MTR MTRR MYB MYO7A NAMPT NAT1 NFE2L2 NFKBIA NOS1 NOS2 NOS3 NOX4 NPB NPBWR1 NPBWR2 NPW NPY1R NPY2R NQO1 NQO2 NR0B1 NR1I2 NR3C1 NR5A1 NTSR1 OC90 ODC1 OLAH OPRD1 OPRK1 OPRM1 PAEP PARP1 PCDH7 PCSK1 PDE2A PDE4A PDE4B PDE4D PDE5A PDE7A PDE8B PDE9A PEMT PFAS PGR PI3 PIK3CD PIK3R1 PIK3R2 PIM1 PIM2 PIN1 PKD1 PLA2G10 PLA2G1B PLA2G2A PLA2G2C PLA2G2D PLA2G2E PLA2G2F PLA2G4A PLA2G5 PLAAT1 PLAU PLK1 PLK4 POLH POMC PON1 PON2 PON3 POR PPARA PPARD PPARG PPIA PPT1 PPT2 PRDX5 PREP PRKACA PRKCA PRKCD PRKDC PRSS1 PRSS3 PSAT1 PSMB1 PTGER2 PTGER3 PTGER4 PTGES PTGS1 PTGS2 PTK2 PTPN1 PTPN11 PTPN2 PXDN PXDNL QDPR RAD52 RBP1 RCOR1 RELA REN RHOB RORA RORB RORC ROS1 RPE65 RPS5 RUNDC3B S1PR2 S1PR3 SAMHD1 SARDH SCD SCD5 SCN3A SDC1 SDC2 SDC3 SDC4 SDHA SERPINE1 SHMT1 SHMT2 SIGMAR1 SIRT2 SLC19A1 SLC19A3 SLC1A6 SLC22A12 SLC22A6 SLC22A8 SLC25A32 SLC2A1 SLC46A1 SLC5A2 SLC6A2 SLC6A3 SLC6A4 SLITRK6 SOAT2 SOD1 SOD2 SPAM1 SPHK2 SPI1 SPICE1 SRC SRD5A2 SSTR2 SSTR5 ST20-MTHFS SULT1A1 SULT1A2 SULT1A3 SULT1C2 SUV39H1 SUV39H2 SYCN TACR1 TACR2 TAGLN TBXAS1 TCN2 TF TFRC TGFBR1 TH THBS1 THBS2 THBS3 THBS4 THRA THRB TLR7 TMIGD3 TMPRSS11D TMPRSS6 TNF TNFRSF10B TNFRSF18 TNKS2 TOP1 TOP2A TP53 TPH1 TPO TPSAB1 TRPA1 TRPV1 TYMS TYR UGT1A1 UGT1A10 UGT1A3 UGT1A6 UGT1A7 UGT1A8 UGT1A9 UGT2B15 UGT2B17 UGT2B4 UGT2B7 VDR VEGFA WDR5 WNT1 WNT3 WNT3A WRN XDH XIAP YWHAG
